Paper: PMC11985089
Source: Rummagene, which extracts columns of genes from supplementary tables. Genes are given as human symbols even where the study used another organism, and not in the table's order.

Column: mmc1.docx-0-Gene_name
Genes (10): VEGFA, BGLAP, KDR, SOX9, GAPDH, YAP1, ITGB1, ACAN, PECAM1, PRG4
